Paper: PMC13763585
Source: Rummagene, which extracts columns of genes from supplementary tables. Genes are given as human symbols even where the study used another organism, and not in the table's order.

Column: v1.xml-Table_2-Characteristic
Genes (25): KIT, FCGR2A, CTSV, FCGR2B, IL1B, CTSD, ESM1, CDH1, NOG, SIGLEC1, SERPINA1, CHL1, CFD, CA4, DLL4, CHRDL1, HRG, GDF2, CST6, F11, ADIPOQ, L1CAM, LAYN, IL6, CA10

Column: v1.xml-Table_3-Protein; v1.xml-Table_4-Protein
Genes (22): IL1B, F11, L1CAM, FCGR2A, SERPINA1, SIGLEC1, CHRDL1, ESM1, CHL1, NOG, CFD, HRG, FCGR2B, KIT, CTSV, CDH1, CST6, DLL4, ADIPOQ, CA10, LAYN, GDF2

Column: v1.xml-Table_10-Protein
Genes (5): CHRDL1, KIT, ADIPOQ, L1CAM, CHL1
